Paper: PMC5618775
Source: Rummagene, which extracts columns of genes from supplementary tables. Genes are given as human symbols even where the study used another organism, and not in the table's order.

Column: OMCL2017-9237263.nxml--Gene
Caption: extensively reviewed elsewhere [12–14] but is briefly summarized here and in Figure 1() and **Table 1**  List of proteins that bind to and modulate the activity of Nrf2KEAP1CDH1/CTNNB1CRF1ATF4BRG1CBPCHD6JUNMAFFMAFGMAFKPMF1RAC3/AIB1/SRC-3PKCHDAC1/2/3MYCPPARGRXRαFYNSRCYES
Genes (15): ATF4 CHD6 CRHR1 FYN JUN KEAP1 MAFF MAFG MAFK MYC PMF1 PPARG PRRT2 SMARCA4 SRC
